Paper: PMC12521299
Gene lists read by software from the paper's tables and supplementary files (Rummagene). Names were converted to human gene symbols, whatever the organism studied; row order is not kept.

Column: 401_2025_2947_MOESM3_ESM.xlsx-S5_RNAseq_of_iNs_with_AD_BE-Unnamed_1
Genes (320): ABCB1 ABHD3 ABHD4 ABTB2 ACTC1 ACVR1 ADAMTS1 ADGRD1 ADGRF4 ADM ADM2 AFF1 AGO2 AIFM2 ALOXE3 ALYREF AMPD3 ANGPT2 ANO3 APCDD1 AQP1 ARC ARHGAP10 ARID5B ATF3 B3GNT5 BAG3 BAMBI BAZ1A BCL2L11 BEND4 BFSP1 BHLHE40 BMP2 BMP4 BPIFC BTG1 C11orf96 C17orf67 C1orf54 C3orf52 C5orf34 CA2 CA3 CACNA1G CALCA CALCB CALCRL CAMTA2 CASP7 CAVIN1 CCDC152 CCDC160 CCDC80 CCIN CCN2 CDC42EP1 CDC6 CDKN1A CEACAM21 CELSR1 CEMIP CENPA CHORDC1 CHST3 CKS2 CLCF1 CLDN4 CLU CPA4 CPEB1 CPXM2 CREM CRYAB CRYBA2 CRYZ CSRNP1 CSRP2 CTNNAL1 CX3CR1 CXCL14 CYP39A1 DBP DCAF4L1 DDIT3 DGKG DHRS3 DIO3 DIPK2A DKK2 DLL1 DMGDH DNAJA4 DNAJB1 DNAJB4 DUSP5 DYNLT5 E2F7 EDNRA EDNRB EFEMP1 EGFR EGR2 ELL2 ENO3 EP400 EPDR1 EPS8 F2RL2 FAT1 FBN2 FERMT3 FGF16 FHIP1A FLNC FLRT2 FNDC9 FOS FOSL1 FOSL2 FOXL1 GABRA1 GABRQ GADD45A GADD45B GADD45G GAL3ST1 GAS2L3 GBP2 GCLM GCM1 GDF15 GEM GFPT2 GINS3 GLA GPR137B GULP1 H4C5 HMG20B HMGB2 HMOX1 HS3ST2 HSPA1A HSPA1B HSPA6 HSPB1 HSPB8 HSPH1 HTATIP2 HTRA3 ID1 ID2 IER5 IL11 IL15RA IL1A IL6R INHBA INSM2 IRS2 ISG20 ITGAL ITGAV ITK ITPR1 JAG1 JOSD1 JUN KAT2A KCNG1 KCNK1 KCP KLHL21 KLHL41 LAMA2 LEFTY1 LMCD1 LRRC56 LSMEM1 LTA MAFB MAFG MAMLD1 MAN1A1 MAP3K8 MCM10 MET MICB MMP1 MMP10 MORC4 MPZ MX1 MYCL MYH7 MYH8 MYOM3 NETO1 NFKBIZ NGF NIBAN1 NID1 NKX3-1 NMI NOTCH1 NPAS4 NPC1L1 NR3C1 NR4A1 NR4A2 NRIP3 NT5E NXT2 OSBPL3 OSGIN1 OVGP1 PARM1 PCDH17 PCSK6 PGF PHYHIP PLAUR PLK1 PLOD2 PLS3 PMAIP1 PMP22 POPDC3 PPP1R15A PPP1R27 PPP2R5A PRLR PTAFR PTHLH PTTG1 PWWP3B PXDC1 RAB11FIP5 RCC2 REST RGS2 RGS20 RHBDF1 RNF183 RRAD RUFY4 S100A2 SACK1D SACK1G SALL1 SCPEP1 SDC2 SEC24D SERPINH1 SERTAD1 SGK1 SH2D5 SH3BP4 SH3TC1 SHH SHISA9 SIK1 SLC12A8 SLC30A2 SLC30A3 SLC5A11 SLC7A11 SMAD7 SMCO4 SMIM43 SMO SNAI1 SPAG5 SPHK1 SPP1 SPTY2D1 SRL SRXN1 STC2 STK17A STK17B SYCE3 SYNDIG1 SYNPO SYTL5 TCERG1L TCHH TGIF1 TGM3 THBD THBS2 TINCR TMEM31 TNFRSF10D TNFRSF12A TNFSF9 TPBG TRHDE TRIB1 TRIB3 TRIM54 TRIML2 TSPYL2 TSSK6 TUBA4A UBE2C UMODL1 UNC5B UTS2 VEGFA VEGFD VIPR2 WEE1 WHRN YPEL2 ZC3H12A ZFAND2A ZIC5 ZNF556
